Paper: PMC13356882
Source: Rummagene, which extracts columns of genes from supplementary tables. Genes are given as human symbols even where the study used another organism, and not in the table's order.

Column: mcr-26-0052_supplementary_table_s8_suppst8.xlsx-Supplementary_Table_8-Unnamed_1
Genes (5): PTEN, AR, BRCA2, TP53, RB1
